Paper: PMC6435035
Source: Rummagene, which extracts columns of genes from supplementary tables. Genes are given as human symbols even where the study used another organism, and not in the table's order.

Column: v1.xml-Table_1-Gene
Genes (20): NFKB1 PTEN CD27 ATP6AP1 PLCG2 PIK3CD IL21R IL21 TRNT1 CTLA4 SKIC3 IKZF1 CD81 CR2 NFKB2 IRF2BP2 LRBA CD19 ICOS PIK3R1
